Paper: PMC8762269
Source: Rummagene, which extracts columns of genes from supplementary tables. Genes are given as human symbols even where the study used another organism, and not in the table's order.

Column: DataSheet1.docx-0-Gene
Caption: Click here for additional data file
Genes (6): ABCA1, ABCG1, CCL2, CD36, GAPDH, TERT
